Source: Rummagene, which extracts columns of genes from supplementary tables. Genes are given as human symbols even where the study used another organism, and not in the table's order.

Genes (45): CENPF, SFRP1, MYBL2, CDC6, GPR160, PTTG1, FOXA1, PGR, BIRC5, MLPH, EXO1, UBE2C, SLC39A6, ERBB2, RRM2, NUF2, TMEM45B, KRT5, KIF2C, GRB7, MIA, ORC6, MAPT, EGFR, UBE2T, BCL2, CDC20, FOXC1, PHGDH, ANLN, KRT14, NDC80, KRT17, MKI67, ACTR3B, CCNB1, CDH3, CCNE1, NAT1, TYMS, CXXC5, FGFR4, CEP55, ESR1, MELK
Column: 41523_2023_589_MOESM3_ESM.xlsx-SRIQ_Core_GeneSets-Supplementary_Table_2_SRIQ_core_gene_sets_and_functional_analyses
Caption: Considering the different patterns of PAM50NC versus PAM50NC_**2**  Supplementary Table 2

Paper: PMC10587090
